Source: Rummagene, which extracts columns of genes from supplementary tables. Genes are given as human symbols even where the study used another organism, and not in the table's order.

Genes (50): ACTB ANO1 ARF1 BCAP31 BSG CALM3 CERS4 CFL1 CHCHD2 CHD3 CHMP4B CHPF CLIC1 CSRP1 DDIT4 DHCR7 EHD2 EIF1 FABP4 FMOD FOSL1 FSCN1 FST GRHL3 IL12RB2 KIAA1217 KRT18 LMAN2 LYZ MBNL1 MORF4L2 MYL12B MYL2 OSR2 PLS3 PPIB PSMB5 RALB RPL22L1 SDF2L1 SFRP1 SLC25A39 SLC25A5 TBC1D2 TMEM14C TPM2 VDAC1 VDAC2 YWHAB ZNF385A
Column: mmc2.xlsx-Table_S6_2-Table_S6_Input_features_of_the_HNSC_model_and_corresponding_LASSO_coefficients_Related_to_Figure_5

Genes (133): ADGRG1 ALDH3A1 APRT AQP1 AREG ARL4D ARSI ATP6V0E1 BANF1 BCAM BEX3 BRMS1 BTG1 CALML5 CAMK2N1 CCL19 CCL26 CCT7 CDC42EP4 CDKN2A CHGB CIAO2B COX8A COXFA4 CTNNAL1 CXCL13 CYBA DAD1 EEF1A2 EIF3D ELOB EMC7 EMD EPHX3 EZR F2RL1 F3 FAU FDCSP FTH1 FXYD5 G6PD GAPDH GSTO1 GSTP1 HBEGF HK1 HSP90AA1 HSP90AB1 HSPA5 HSPH1 IL1A INPP1 JCHAIN KLF3 LAMC2 LAMTOR1 LMO4 LYPLA2 MANF MME MRPL41 MSMO1 MT1X MT2A NHSL3 NQO1 NSDHL OAF OST4 PDAP1 PFDN2 PGK1 PLA2G4A POLR2L POMP PPDPF PPP1R14B PRPF19 PSMA7 PSMB3 PSMB7 PSMC3 PSMD2 PYGL RAN RBP1 RNASE7 RNF181 ROMO1 RPL12 RPL13 RPL35 RPL36AL RPN2 RPS21 RPS4X RSL1D1 S100A10 SBDS SELENOW SERPINE1 SF3B5 SMIM14 SMS SOD1 SPINK5 SPINK6 SPINK7 SPP1 SQLE SSR3 STIP1 SURF4 TCEAL4 TCEAL8 TCEAL9 TGFB1 TMBIM6 TMED10 TMEM230 TMSB10 TNFRSF12A TNFRSF1A TOMM22 TOMM34 TOMM7 TPI1 TRIB3 TRMT112 TUBB6 USP14 ZMAT2
Column: mmc2.xlsx-Table_S6_2-Unnamed_2

Genes (21): ANXA10 ANXA2 ANXA5 APLP2 CAPG CCNB1 CYP27A1 CYP2C9 DYNLL1 G6PC1 GDI2 IRAK1 ITGA5 NT5DC2 PLOD2 PSMB5 SLC2A2 TAGLN2 TFDP1 TMEM106C YBX1
Column: mmc3.xlsx-Table_S7-Table_S7_Input_features_of_the_LIHC_model_and_corresponding_LASSO_coefficients_Related_to_Figure_5

Genes (76): ADH1A ADH1C AGR2 ALAD APEX1 ARCN1 ATF4 BAMBI BRK1 CA9 CD63 CDC20 CKS2 DAD1 DAP DDIT3 DDOST DNAJC1 DRAP1 DSG2 EIF3D ENO1 FAM50A FTCD G6PD GAPDH GPLD1 GSR H2AX H2AZ1 HDGF HMGA1 HSP90AB1 HSPA8 HSPD1 HTATIP2 ILF2 KIAA2013 LAGE3 LAPTM4B LDHD LSM10 MARCKSL1 MMP12 MTARC2 NPM1 NUCLEOLIN NUDC PAEP PAGE1 PCNA PKM PON1 PPIA PRDX1 PSMA7 PTTG1 RAB10 RAMP3 RPN2 RTL8C RTN3 S100A16 SEC14L2 SEC61A1 SF3B5 SLC17A2 SLC25A15 SMG5 SPP1 SPP2 SRM TIMM23 TPI1 VASP ZWINT
Column: mmc3.xlsx-Table_S7-Unnamed_2

Genes (57): ACTB ACTN4 ANO1 ANP32B ANXA10 ANXA2 ATP1B3 B4GALT1 BIRC3 BTG2 CALU CHCHD2 CHPF CLTB COX6B1 CYP27A1 DDIT4 ERO1A FLNC FSCN1 FURIN GANAB HERPUD1 HNRNPF JOSD1 JUP KRT16 KRT18 KRT6A KRT8 LRP10 MAFK MMP14 MYBL2 MYL12A NDRG1 ORMDL3 P3H4 PLSCR1 PRKCD SERBP1 SERP1 SET SFN SHC1 SPINT1 SREBF2 TIMP1 TMEM45A TMPRSS11E TNNT1 TNS4 TPM2 TPM4 TUBA4A YWHAG YWHAZ
Column: mmc4.xlsx-Table_S8-Table_S8_Input_features_of_the_LUAD_model_and_corresponding_LASSO_coefficients_Related_to_Figure_5

Genes (136): ABCA3 AGRN AMBP ANGPTL4 APOL1 ATP5F1B BAIAP2L2 BEX4 C16orf89 C4BPA CA9 CCL20 CCT2 CCT6A CCT7 CD79A CDC42EP5 CDR2L CHMP2A CKAP4 CMAS COL1A1 COL5A1 COL5A2 COL6A1 CPXM2 CTSL CXCL17 CYP24A1 CYP4B1 EIF5A EIF6 EPHX1 ERRFI1 F2RL1 FKBP4 FUCA1 FXYD5 GAA GAPDH GFRA3 GGTLC1 GHITM GJB2 GOLM1 GPD1L GPI GTF3C6 H2AZ1 HMGA1 HSP90AA1 HSPD1 HTATIP2 ICMT IER3 IFI35 IGFBP1 INMT ITGB4 JCHAIN KLF4 KLK12 KRT7 LAD1 LAMB3 LAMC2 LDHA MAOB MARVELD1 MDFI MRPL15 MRPL51 MRPS12 MT2A MUC13 NIBAN2 NME4 NPC2 PCNA PERP PFDN2 PFKP PFN1 PKM PLAUR PLP2 PMEPA1 PRPF19 PRR15 PSMB7 PSMB8 PSMC4 PSMD2 PSMD8 PTGES PTTG1 PTTG1IP PYGB RANGAP1 RHOC RHOV RPL28 RTCB S100A10 S100A11 S100A16 SEC61G SELENBP1 SELENOK SEMA3C SEMA4B SERPINB5 SERPINE1 SERPINH1 SLC6A14 SLC7A8 SMS SPRR1B SPRR2D STIP1 SUMO2 TCN1 TIMM23 TK1 TM4SF1 TMED10 TMT1A TNNC2 TOMM22 TOP2A TPI1 TPX2 TSKU TXN UBA1 XRCC6
Column: mmc4.xlsx-Table_S8-Unnamed_2

Genes (36): ARHGDIA CD9 CLIC3 DLX5 DUSP1 DVL1 DYNLT3 EFNA1 EIF4EBP1 ERLIN2 FABP6 FBN2 FGG FN1 ID1 ITGA3 LRP10 LTBP2 MOB1A NPTX2 OAZ1 RAD23A RPL36 RRAD RRAS SERP1 SMAP2 SOX2 SPARCL1 SYPL1 TGM2 TIMP1 TIMP3 TINAGL1 UBB WNT10A
Column: mmc5.xlsx-Table_S9-Table_S9_Input_features_of_the_LUSC_model_and_corresponding_LASSO_coefficients_Related_to_Figure_5

Genes (101): A2M ABCC5 ACOT7 ADAM8 ADH7 AGPAT2 ALPL AREG ASH2L ATP6V1F B3GNT7 BAG4 BOLA1 CBR1 CCL21 CD14 CD59 CDKN1A COL18A1 COL5A1 CTSE CTTN CYBA DBI EIF1AX EIF3D EIF4A2 ELN EPHA2 ERH FASN FGA FLII FSTL3 FUNDC1 GOLIM4 GPI GPX3 GTF3C6 H2AZ1 ICAM1 IFITM2 KLF5 KLK7 LAMB3 LMO4 LSM1 MAGEA1 MFSD1 MSMB MT-ND3 MYADM MYEOV MYLIP NPPC NTRK2 PDGFA PDGFRB PFDN2 PHPT1 PIR POLE4 POU2AF3 PPDPF PPP1R15A PYGB RARRES2 RBBP7 RBM38 RGCC RPL27 RPL31 RPL32 RPL36AL RPL37 RPS18 RPS21 RPS26 RPS27A RPS29 RPS7 RTCB S100A11 SELENOT SEPTIN9 SERPINA1 SERPINB13 SERPINE1 SNRPC SNRPG SOD1 STEAP1 THYN1 TIMM8B TM9SF2 TNFRSF12A TOR3A TRIB1 TXN UPP1 XAGE2
Column: mmc5.xlsx-Table_S9-Unnamed_2

Paper: PMC11126775
